Paper: PMC5233602
Gene lists read by software from the paper's tables and supplementary files (Rummagene). Names were converted to human gene symbols, whatever the organism studied; row order is not kept.

Column: v1.xml-Table_1-PatientID
Genes (10): SUPT20H, C7, C4A, C5, PLAC8, C3, C9, C2, C6, C12orf57
